Paper: PMC8126820
Source: Rummagene, which extracts columns of genes from supplementary tables. Genes are given as human symbols even where the study used another organism, and not in the table's order.

Column: BTM2-6-e10214-s001.docx-2-Target
Caption: of the therapy. A list of abbreviations used through this manuscript is shown in **Table S1**  Supplementary Table 1 Abbreviation list. Supplementary Table 2. Clinically approved cell therapies being investigated for additional indications in current clinical trials. Supplementary Table 3. Antigen targets in CAR‐T cell trials. Antigen names are listed as outlined in clinical trial data. Alternative identifiers are shown in parentheses. Viral targets are grouped and listed by virus name (ex. HIV) as opposed to specific antigen. Supplementary Table 4. Antigen targets in TCR‐T cell trials. Antigen names are listed as outlined in clinical trial data. Viral targets are grouped and listed by virus name (ex. HPV) as opposed to specific antigen. Supplementary Table 5. Viral targets in virus‐specific T cell trials  Click here for additional data file
Genes (35): GPC3 BSG CD4 MPP2 CD19 CD7 FLT3 CD70 FOLH1 FAP L1CAM ICAM1 CD22 ROR2 ROBO1 AXL MUC1 EGFR MET CD33 PROM1 TNFRSF10B ROR1 KIT CD5 ERBB2 IL3RA PSCA CCR4 CD38 SDC1 MUC16 CD37 NCAM1 TNFRSF8
